Paper: PMC9301649
Gene lists read by software from the paper's tables and supplementary files (Rummagene). Names were converted to human gene symbols, whatever the organism studied; row order is not kept.

Column: DataSheet1.XLSX-table_S1_Metabolism_Genes-Unnamed_5; DataSheet1.XLSX-table_S1_Metabolism_Genes-Unnamed_6
Caption: Click here for additional data file
Genes (1692): A3GALT2 A4GALT AACS AADAT AANAT AARS1 AARS2 AASDHPPT AASS ABAT ABHD14A-ACY1 ABO ACAA1 ACAA2 ACACA ACACB ACAD8 ACADL ACADM ACADS ACADSB ACADVL ACAT1 ACAT2 ACER1 ACER2 ACER3 ACHE ACLY ACMSD ACO1 ACO2 ACOT1 ACOT12 ACOT2 ACOT4 ACOT7 ACOT8 ACOX1 ACOX2 ACOX3 ACP1 ACP2 ACP5 ACSBG1 ACSBG2 ACSF3 ACSL1 ACSL3 ACSL4 ACSL5 ACSL6 ACSM1 ACSM2A ACSM2B ACSM3 ACSM4 ACSM5 ACSM6 ACSS1 ACSS2 ACSS3 ACY1 ACYP1 ACYP2 ADA ADA2 ADCY1 ADCY10 ADCY2 ADCY3 ADCY4 ADCY5 ADCY6 ADCY7 ADCY8 ADCY9 ADH1A ADH1B ADH1C ADH4 ADH5 ADH6 ADH7 ADI1 ADK ADO ADPGK ADPRM ADSL ADSS1 ADSS2 AFMID AGA AGK AGL AGMAT AGPAT1 AGPAT2 AGPAT3 AGPAT4 AGPAT5 AGPS AGXT AGXT2 AHCY AHCYL1 AHCYL2 AK1 AK2 AK3 AK4 AK5 AK6 AK7 AK8 AK9 AKR1A1 AKR1B1 AKR1B10 AKR1C1 AKR1C2 AKR1C3 AKR1C4 AKR1D1 AKR7A2 AKR7A3 AKR7L ALAD ALAS1 ALAS2 ALDH18A1 ALDH1A1 ALDH1A2 ALDH1A3 ALDH1B1 ALDH1L1 ALDH1L2 ALDH2 ALDH3A1 ALDH3A2 ALDH3B1 ALDH3B2 ALDH4A1 ALDH5A1 ALDH6A1 ALDH7A1 ALDH8A1 ALDH9A1 ALDOA ALDOB ALDOC ALG1 ALG10 ALG10B ALG11 ALG12 ALG13 ALG14 ALG2 ALG3 ALG5 ALG6 ALG8 ALG9 ALLC ALOX12 ALOX12B ALOX15 ALOX15B ALOX5 ALPG ALPI ALPL ALPP AMACR AMD1 AMDHD1 AMDHD2 AMPD1 AMPD2 AMPD3 AMT AMY1A AMY1B AMY1C AMY2A AMY2B ANPEP AOC1 AOC2 AOC3 AOX1 APIP APRT ARG1 ARG2 ARSA ARSB ASAH1 ASAH2 ASH1L ASL ASMT ASMTL ASNS ASPA ASPDH ASPNAT ASRGL1 ASS1 ATIC ATP12A ATP4A ATP4B ATP5F1A ATP5F1B ATP5F1C ATP5F1D ATP5F1E ATP5MC1 ATP5MC2 ATP5MC3 ATP5ME ATP5MF ATP5MG ATP5PB ATP5PD ATP5PF ATP5PO ATP6AP1 ATP6V0A1 ATP6V0A2 ATP6V0A4 ATP6V0B ATP6V0C ATP6V0D1 ATP6V0D2 ATP6V0E1 ATP6V0E2 ATP6V1A ATP6V1B1 ATP6V1B2 ATP6V1C1 ATP6V1C2 ATP6V1D ATP6V1E1 ATP6V1E2 ATP6V1F ATP6V1G1 ATP6V1G2 ATP6V1G3 ATP6V1H AUH AWAT2 AZIN2 B3GALNT1 B3GALNT2 B3GALT1 B3GALT2 B3GALT4 B3GALT5 B3GALT6 B3GAT1 B3GAT2 B3GAT3 B3GLCT B3GNT2 B3GNT3 B3GNT4 B3GNT5 B3GNT6 B3GNT7 B4GALNT1 B4GALNT3 B4GALNT4 B4GALT1 B4GALT2 B4GALT3 B4GALT4 B4GALT5 B4GALT6 B4GALT7 B4GAT1 BAAT BBOX1 BCAT1 BCAT2 BCKDHA BCKDHB BCO1 BDH1 BDH2 BHMT BHMT2 BLVRA BLVRB BPGM BPNT1 BPNT2 BST1 BTD C1GALT1 C1GALT1C1 C1GALT1C1L CA1 CA12 CA13 CA14 CA2 CA3 CA4 CA5A CA5B CA6 CA7 CA8 CA9 CAD CAMKMT CANT1 CARNMT1 CARNS1 CARS1 CARS2 CAT CBR1 CBR3 CBR4 CBS CD38 CDA CDIPT CDO1 CDS1 CDS2 CEL CEPT1 CERK CERS1 CERS2 CERS3 CERS4 CERS5 CERS6 CES1 CES2 CH25H CHAC1 CHAC2 CHAT CHDH CHIA CHIT1 CHKA CHKB CHPF CHPF2 CHPT1 CHST1 CHST10 CHST11 CHST12 CHST13 CHST14 CHST15 CHST2 CHST3 CHST4 CHST6 CHST7 CHST8 CHST9 CHSY1 CHSY3 CKB CKM CKMT1A CKMT1B CKMT2 CMAS CMPK1 CMPK2 CNDP1 CNDP2 COASY COLGALT1 COLGALT2 COMT COQ2 COQ3 COQ5 COQ6 COQ7 COX10 COX11 COX15 COX17 COX4I1 COX4I2 COX5A COX5B COX6A1 COX6A2 COX6B1 COX6B2 COX6C COX7A1 COX7A2 COX7A2L COX7B COX7B2 COX7C COX8A COX8C COXFA4 COXFA4L2 CP CPOX CPS1 CPT1A CPT1B CPT1C CPT2 CRLS1 CRPPA CRYL1 CS CSAD CSGALNACT1 CSGALNACT2 CTH CTPS1 CTPS2 CYB5R1 CYB5R2 CYB5R3 CYB5R4 CYB5R5 CYC1 CYCS CYP11A1 CYP11B1 CYP11B2 CYP17A1 CYP19A1 CYP1A1 CYP1A2 CYP1B1 CYP21A2 CYP24A1 CYP26A1 CYP26B1 CYP26C1 CYP27A1 CYP27B1 CYP27C1 CYP2A13 CYP2A6 CYP2A7 CYP2B6 CYP2C18 CYP2C19 CYP2C8 CYP2C9 CYP2D6 CYP2D7 CYP2E1 CYP2F1 CYP2J2 CYP2R1 CYP2S1 CYP2U1 CYP2W1 CYP39A1 CYP3A4 CYP3A5 CYP3A7 CYP3A7-CYP3A51P CYP46A1 CYP4F2 CYP4F3 CYP4F8 CYP51A1 CYP7A1 CYP7B1 CYP8B1 DAD1 DAO DARS1 DARS2 DBH DBT DCK DCT DCTD DCTPP1 DCXR DDC DDO DDOST DEGS1 DEGS2 DERA DGAT1 DGAT2 DGKA DGKB DGKD DGKE DGKG DGKH DGKI DGKK DGKQ DGKZ DGLUCY DGUOK DHCR24 DHCR7 DHDDS DHDH DHFR DHFR2 DHODH DHRS11 DHRS3 DHRS4 DHRS4L2 DHRS9 DHTKD1 DLAT DLD DLST DMGDH DNMT1 DNMT3A DNMT3B DOLK DOLPP1 DOT1L DPAGT1 DPM1 DPM2 DPM3 DPYD DPYS DSE DTYMK DUT EARS2 EBP ECHDC1 ECHS1 ECI1 ECI2 EHHADH EHMT1 EHMT2 ELOVL1 ELOVL2 ELOVL3 ELOVL4 ELOVL5 ELOVL6 ELOVL7 ENGASE ENO1 ENO2 ENO3 ENO4 ENOPH1 ENOSF1 ENPP1 ENPP2 ENPP3 ENPP4 ENPP6 ENPP7 ENTPD1 ENTPD2 ENTPD3 ENTPD4 ENTPD5 ENTPD6 ENTPD8 EOGT EPHX1 EPHX2 EPRS1 ETHE1 ETNK1 ETNK2 ETNPPL EXT1 EXT2 EXTL1 EXTL2 EXTL3 EZH1 EZH2 FADS1 FADS2 FAH FAHD1 FARS2 FARSA FARSB FASN FBP1 FBP2 FCSK FDFT1 FDPS FECH FH FHIT FIG4 FKRP FKTN FLAD1 FMO1 FMO2 FMO3 FMO4 FMO5 FNTA FNTB FOLH1 FPGS FPGT FTCD FUCA1 FUCA2 FUT1 FUT2 FUT3 FUT4 FUT5 FUT6 FUT7 FUT8 FUT9 FXN G6PC1 G6PC2 G6PC3 G6PD GAA GAD1 GAD2 GADL1 GAL3ST1 GALC GALE GALK1 GALK2 GALM GALNS GALNT1 GALNT10 GALNT11 GALNT12 GALNT13 GALNT14 GALNT15 GALNT16 GALNT17 GALNT18 GALNT2 GALNT3 GALNT4 GALNT5 GALNT6 GALNT7 GALNT8 GALNT9 GALNTL5 GALNTL6 GALT GAMT GANAB GANC GAPDH GAPDHS GARS1 GART GATB GATC GATM GBA1 GBA2 GBA3 GBE1 GBGT1 GCAT GCDH GCH1 GCK GCLC GCLM GCNT1 GCNT2 GCNT3 GCNT4 GCSH GDA GDPD1 GDPD3 GFPT1 GFPT2 GFUS GGCT GGCX GGH GGPS1 GGT1 GGT5 GGT6 GGT7 GK GK2 GLA GLB1 GLCE GLDC GLO1 GLS GLS2 GLUD1 GLUD2 GLUL GLYAT GLYCTK GMDS GMPPA GMPPB GMPR GMPR2 GMPS GNE GNMT GNPAT GNPDA1 GNPDA2 GNPNAT1 GNS GOT1 GOT1L1 GOT2 GPAA1 GPAM GPAT2 GPAT3 GPAT4 GPCPD1 GPD1 GPD1L GPD2 GPHN GPI GPLD1 GPT GPT2 GPX1 GPX2 GPX3 GPX4 GPX5 GPX6 GPX7 GPX8 GRHPR GSR GSS GSTA1 GSTA2 GSTA3 GSTA4 GSTA5 GSTK1 GSTM1 GSTM2 GSTM3 GSTM4 GSTM5 GSTO1 GSTO2 GSTP1 GSTT1 GSTT2 GSTT2B GSTZ1 GUCY1A1 GUCY1A2 GUCY1B1 GUCY2C GUCY2D GUCY2F GUK1 GUSB GXYLT1 GXYLT2 GYG1 GYG2 GYS1 GYS2 H6PD HAAO HACD1 HACD2 HACD3 HACD4 HADH HADHA HADHB HAGH HAL HAO1 HAO2 HARS1 HARS2 HCCS HDC HDDC2 HDDC3 HEPH HEPHL1 HEXA HEXB HEXD HGD HGSNAT HIBADH HIBCH HK1 HK2 HK3 HKDC1 HLCS HMBS HMGCL HMGCLL1 HMGCR HMGCS1 HMGCS2 HMOX1 HMOX2 HNMT HOGA1 HPD HPGDS HPRT1 HPSE HPSE2 HS2ST1 HS3ST1 HS3ST2 HS3ST3A1 HS3ST3B1 HS3ST5 HS6ST1 HS6ST2 HS6ST3 HSD11B1 HSD11B1L HSD11B2 HSD17B1 HSD17B10 HSD17B12 HSD17B2 HSD17B3 HSD17B4 HSD17B6 HSD17B7 HSD17B8 HSD3B1 HSD3B2 HSD3B7 HTD2 HYAL1 HYAL2 HYAL3 HYAL4 HYI HYKK IARS1 IARS2 ICMT IDH1 IDH2 IDH3A IDH3B IDH3G IDI1 IDI2 IDNK IDO1 IDO2 IDS IDUA IL4I1 IMPA1 IMPA2 IMPDH1 IMPDH2 INMT INPP1 INPP4A INPP4B INPP5A INPP5B INPP5D INPP5E INPP5F INPP5J INPP5K INPPL1 IPMK IPPK ISYNA1 ITPA ITPK1 ITPKA ITPKB ITPKC IVD JMJD7-PLA2G4B KARS1 KDSR KHK KL KMO KMT2A KMT2B KMT2C KMT2D KMT2E KMT5A KMT5B KMT5C KYAT1 KYAT3 KYNU L2HGDH L3HYPDH LALBA LANCL1 LAP3 LARGE1 LARGE2 LARS1 LARS2 LBR LCAT LCLAT1 LCT LDHA LDHAL6A LDHAL6B LDHB LDHC LDHD LFNG LHPP LIAS LIPA LIPC LIPF LIPG LIPT1 LIPT2 LPCAT1 LPCAT2 LPCAT3 LPCAT4 LPGAT1 LPIN1 LPIN2 LPIN3 LPL LRAT LRTOMT LSS LTA4H LTC4S LYPLA1 LYPLA2 MAN1A1 MAN1A2 MAN1B1 MAN1C1 MAN2A1 MAN2A2 MAN2B1 MAN2B2 MAN2C1 MANBA MAOA MAOB MARS1 MARS2 MAT1A MAT2A MAT2B MBOAT1 MBOAT2 MBOAT7 MCAT MCCC1 MCCC2 MCEE MDH1 MDH2 ME1 ME2 ME3 MECOM MECR MFNG MGAM MGAM2 MGAT1 MGAT2 MGAT3 MGAT4A MGAT4B MGAT4C MGAT4D MGAT5 MGAT5B MGLL MGST1 MGST2 MGST3 MIF MINPP1 MIOX MLYCD MMAB MMUT MOCOS MOCS1 MOCS2 MOGAT1 MOGAT2 MOGAT3 MOGS MPI MPO MPPE1 MPST MRI1 MSMO1 MT-ATP6 MT-ATP8 MT-CO1 MT-CO2 MT-CO3 MT-CYB MT-ND1 MT-ND2 MT-ND3 MT-ND4 MT-ND4L MT-ND5 MT-ND6 MTAP MTFMT MTHFD1 MTHFD1L MTHFD2 MTHFD2L MTHFR MTHFS MTM1 MTMR1 MTMR14 MTMR2 MTMR3 MTMR4 MTMR6 MTMR7 MTMR8 MTR MVD MVK NADK NADK2 NADSYN1 NAGA NAGK NAGLU NAGS NAMPT NANP NANS NAPRT NARS1 NARS2 NAT1 NAT2 NAT8 NDST1 NDST2 NDST3 NDST4 NDUFA1 NDUFA10 NDUFA11 NDUFA12 NDUFA13 NDUFA2 NDUFA3 NDUFA5 NDUFA6 NDUFA7 NDUFA8 NDUFA9 NDUFAB1 NDUFB1 NDUFB10 NDUFB11 NDUFB2 NDUFB3 NDUFB4 NDUFB5 NDUFB6 NDUFB7 NDUFB8 NDUFB9 NDUFC1 NDUFC2 NDUFC2-KCTD14 NDUFS1 NDUFS2 NDUFS3 NDUFS4 NDUFS5 NDUFS6 NDUFS7 NDUFS8 NDUFV1 NDUFV2 NDUFV3 NEU1 NEU2 NEU3 NEU4 NFS1 NIT2 NME1 NME1-NME2 NME2 NME3 NME4 NME6 NME7 NMNAT1 NMNAT2 NMNAT3 NMRK1 NMRK2 NNMT NNT NOS1 NOS2 NOS3 NPL NPR1 NPR2 NQO1 NSD1 NSD2 NSD3 NSDHL NT5C NT5C1A NT5C1B NT5C1B-RDH14 NT5C2 NT5C3A NT5C3B NT5E NT5M NTPCR NUDT12 NUDT16 NUDT2 NUDT5 NUDT9 NUS1 OAT OCRL ODC1 OGDH OGDHL OGT OLAH OPLAH OTC OXCT1 OXCT2 OXSM P4HA1 P4HA2 P4HA3 PAFAH1B1 PAFAH1B2 PAFAH1B3 PAFAH2 PAH PAICS PANK1 PANK2 PANK3 PAPSS1 PAPSS2 PARS2 PC PCBD1 PCBD2 PCCA PCCB PCK1 PCK2 PCYOX1 PCYT1A PCYT1B PCYT2 PDE10A PDE11A PDE1A PDE1B PDE1C PDE2A PDE3A PDE3B PDE4A PDE4B PDE4C PDE4D PDE5A PDE6A PDE6B PDE6C PDE6D PDE6G PDE6H PDE7A PDE7B PDE8A PDE8B PDE9A PDHA1 PDHA2 PDHB PDSS1 PDSS2 PDXK PDXP PEDS1 PEDS1-UBE2V1 PEMT PFAS PFKFB1 PFKFB2 PFKFB3 PFKFB4 PFKL PFKM PFKP PGAM1 PGAM2 PGAM4 PGAP1 PGD PGK1 PGK2 PGLS PGM1 PGM2 PGM2L1 PGM3 PGP PGS1 PHGDH PHOSPHO1 PHOSPHO2 PHYKPL PI4K2A PI4K2B PI4KA PI4KB PIGA PIGB PIGC PIGF PIGG PIGH PIGK PIGL PIGM PIGN PIGO PIGP PIGQ PIGS PIGT PIGU PIGV PIGW PIGX PIGY PIGZ PIK3C2A PIK3C2B PIK3C2G PIK3C3 PIK3CA PIK3CB PIK3CD PIK3CG PIKFYVE PIP4K2A PIP4K2B PIP4K2C PIP5K1A PIP5K1B PIP5K1C PIP5KL1 PIPOX PISD PKLR PKM PLA1A PLA2G10 PLA2G12A PLA2G12B PLA2G15 PLA2G1B PLA2G2A PLA2G2C PLA2G2D PLA2G2E PLA2G2F PLA2G3 PLA2G4A PLA2G4B PLA2G4C PLA2G4D PLA2G4E PLA2G4F PLA2G5 PLA2G6 PLA2G7 PLAAT3 PLB1 PLCB1 PLCB2 PLCB3 PLCB4 PLCD1 PLCD3 PLCD4 PLCE1 PLCG1 PLCG2 PLCH1 PLCH2 PLCZ1 PLD1 PLD2 PLD3 PLD4 PLOD1 PLOD2 PLOD3 PLPP1 PLPP2 PLPP3 PLPP4 PLPP5 PMM1 PMM2 PMVK PNLIP PNLIPRP1 PNLIPRP2 PNLIPRP3 PNMT PNP PNPLA2 PNPLA3 PNPLA4 PNPLA6 PNPLA7 PNPO POC1B-GALNT4 POFUT1 POFUT2 POGLUT1 POMGNT1 POMGNT2 POMK POMT1 POMT2 PPA1 PPA2 PPAT PPCDC PPCS PPOX PPT1 PPT2 PRDM16 PRDM2 PRDM6 PRDM7 PRDM9 PRDX6 PRODH PRODH2 PRPS1 PRPS1L1 PRPS2 PRUNE1 PRXL2B PSAP PSAPL1 PSAT1 PSPH PSTK PTDSS1 PTDSS2 PTEN PTGDS PTGES PTGES2 PTGES3 PTGIS PTGS1 PTGS2 PTS PYCR1 PYCR2 PYCR3 PYGB PYGL PYGM QARS1 QDPR QPRT QRSL1 RARS1 RARS2 RBKS RCE1 RDH10 RDH11 RDH12 RDH13 RDH16 RDH5 RDH8 RENBP RETSAT RFK RFNG RGN RIMKLA RIMKLB RPE RPE65 RPEL1 RPIA RPN1 RPN2 RRM1 RRM2 RRM2B RXYLT1 SACM1L SARDH SARS1 SARS2 SAT1 SAT2 SC5D SCD SCD5 SCLY SCP2 SDHA SDHB SDHC SDHD SDR16C5 SDS SDSL SELENBP1 SELENOI SEPHS1 SEPHS2 SEPSECS SETD1A SETD1B SETD2 SETD7 SETDB1 SETDB2 SETMAR SGMS1 SGMS2 SGPL1 SGPP1 SGPP2 SGSH SHMT1 SHMT2 SI SIRT1 SIRT2 SIRT3 SIRT4 SIRT5 SIRT6 SIRT7 SLC27A5 SLC33A1 SMOX SMPD1 SMPD2 SMPD3 SMPD4 SMS SMYD1 SMYD2 SMYD3 SOAT1 SOAT2 SORD SPAM1 SPHK1 SPHK2 SPR SPTLC1 SPTLC2 SPTLC3 SQLE SQOR SRD5A1 SRD5A2 SRD5A3 SRM SRR ST20-MTHFS ST3GAL1 ST3GAL2 ST3GAL3 ST3GAL4 ST3GAL5 ST3GAL6 ST6GAL1 ST6GAL2 ST6GALNAC1 ST6GALNAC2 ST6GALNAC3 ST6GALNAC4 ST6GALNAC5 ST6GALNAC6 ST8SIA1 ST8SIA5 STS STT3A STT3B SUCLA2 SUCLG1 SUCLG2 SULT1E1 SULT2A1 SULT2B1 SUOX SUV39H1 SUV39H2 SYNJ1 SYNJ2 TAFAZZIN TALDO1 TARS1 TARS2 TARS3 TAT TBXAS1 TCIRG1 TDO2 TECR TH THEM4 THEM5 THTPA TIGAR TK1 TK2 TKFC TKT TKTL1 TKTL2 TM7SF2 TMEM86B TMLHE TPH1 TPH2 TPI1 TPK1 TPMT TPO TREH TRNP1 TST TUSC3 TXNDC12 TXNRD1 TXNRD2 TXNRD3 TYMP TYMS TYR TYRP1 UAP1 UAP1L1 UCK1 UCK2 UCKL1 UGCG UGDH UGP2 UGT1A1 UGT1A10 UGT1A3 UGT1A4 UGT1A5 UGT1A6 UGT1A7 UGT1A8 UGT1A9 UGT2A1 UGT2A2 UGT2A3 UGT2B10 UGT2B11 UGT2B15 UGT2B17 UGT2B28 UGT2B4 UGT2B7 UGT8 UMPS UPB1 UPP1 UPP2 UQCR10 UQCR11 UQCRB UQCRC1 UQCRC2 UQCRFS1 UQCRH UQCRHL UQCRQ URAD UROC1 UROD UROS UST UXS1 VARS1 VARS2 VKORC1 VKORC1L1 VNN1 VNN2 WARS1 WARS2 XDH XXYLT1 XYLB XYLT1 XYLT2 YARS1 YARS2 ZMPSTE24

Column: DataSheet1.XLSX-table_S2_DEGs_in_M0-Unnamed_7
Caption: Click here for additional data file
Genes (1261): ABAT ABCA12 ABCA13 ABCB1 ABCG1 ABTB3 ACAA1 ACADSB ACKR3 ACOT11 ACOT12 ACOT6 ACOX2 ACP3 ACRBP ACSBG2 ACSF2 ACSM2A ADA ADAMDEC1 ADAMTS2 ADGRE2 ADGRG2 ADGRL4 ADGRV1 ADH1C ADH6 ADM ADORA3 AFAP1L1 AFM AFMID AGR3 AGXT2 AHNAK2 AIF1L AIM2 AKAP3 ALAD ALB ALDH1A2 ALDH4A1 ALDH6A1 ALDH8A1 ALDOB ALDOC ALOX5AP ALPG AMPH ANGPT2 ANGPTL1 ANGPTL4 ANK1 ANK2 ANK3 ANKRD2 ANKRD37 ANLN ANO4 ANO5 ANXA2R ANXA9 AOX1 AP1M2 APBB1IP APCDD1L APELA APOBEC3C APOBEC3G APOC1 APOC3 APOD APOL1 APOLD1 APOM AQP2 AQP6 ARHGAP22 ARHGAP24 ARHGAP30 ARHGAP45 ARHGAP9 ARHGDIB ARMH4 ARRDC2 ARSF ASB15 ASB2 ASCL3 ASF1B ASGR2 ASPDH ASPNAT ASS1 ATCAY ATP12A ATP6V0A4 ATP6V0D2 ATP6V0E2 ATP6V1B1 ATP6V1C2 ATP6V1G3 ATP8B3 AVPR2 AXL AZGP1 B3GALT2 BARX2 BCAT1 BCHE BCL11A BCL2A1 BDKRB2 BDNF BEST4 BEX1 BHLHE41 BHMT BIK BIN2 BIRC3 BMPR1B BPHL BRD4 BRINP3 BRSK1 BSND BSPRY BST2 BTBD16 BTBD18 BTK BTN3A2 BTNL9 BUB1 C11orf97 C12orf56 C14orf132 C16orf54 C16orf89 C19orf33 C1QA C1QB C1QC C1S C1orf162 C1orf226 C2CD2L C3 C3AR1 C5orf46 C7 CA10 CA4 CA9 CACNA1H CADM4 CALB1 CALHM6 CALML3 CAMK2A CAPN3 CAPSL CARD16 CASP1 CAV1 CAV2 CAVIN3 CCDC63 CCL18 CCL20 CCL28 CCL4 CCL5 CCN6 CCND1 CCNE2 CCR2 CCR5 CCR6 CCRL2 CD14 CD163 CD163L1 CD180 CD1D CD2 CD247 CD27 CD300A CD300LF CD33 CD36 CD37 CD38 CD3D CD3G CD4 CD44 CD48 CD52 CD69 CD70 CD72 CD84 CD8A CD96 CDC14B CDC6 CDCA2 CDCA7 CDCA7L CDCA8 CDH12 CDH13 CDH3 CDH4 CDH9 CDKN1C CEL CENPE CENPK CENPM CENPU CEP55 CETP CFAP20DC CFAP95 CFAP96 CFD CFP CFTR CHAC1 CHGB CHIT1 CHL1 CHP2 CHRDL1 CHRM5 CHST15 CLCNKB CLDN16 CLDN19 CLDN8 CLEC14A CLEC2B CLEC2D CLEC4A CLEC5A CLEC7A CLMP CLSTN2 CLUL1 CMTM4 CNDP1 CNKSR1 CNPY4 CNTD1 CNTN3 COCH COL1A1 COL1A2 COL21A1 COL23A1 COL28A1 COL3A1 COL4A1 COL4A5 COL4A6 COL6A2 COL6A3 COL8A1 COLEC11 CORO1A CORO2B COTL1 COXFA4L2 CP CPA3 CPN2 CPNE4 CPNE6 CR2 CRHBP CRIP1 CRISP2 CRTAM CRYAA CRYM CSDC2 CSPG4 CST7 CSTA CTH CTHRC1 CTSS CTSV CTSW CTSZ CTXN3 CTXND1 CWH43 CX3CR1 CXCL10 CXCL11 CXCL13 CXCL14 CXCL16 CXCL5 CXCL9 CXCR1 CXCR4 CYBB CYP27B1 CYP2A13 CYP2E1 CYP2J2 CYP3A4 CYP4A11 CYP4F11 CYP4F12 CYP4F2 CYP4F3 CYP8B1 DAAM1 DAB1 DACH1 DACH2 DAO DAPL1 DCLK1 DCXR DDB2 DDC DDIT4 DDN DDX25 DEF6 DEFB1 DEPDC1 DEPP1 DHDH DHRS11 DIO1 DIPK2B DIRAS2 DLG2 DLGAP2 DLGAP5 DLL4 DMPK DMRT2 DNAH11 DNAJC12 DNASE1 DNER DNMT3L DOC2A DPEP1 DPEP2 DPP6 DPYS DTX1 DUSP1 DUSP26 DUSP4 DUSP9 E2F8 EBI3 ECRG4 ECSCR EDNRB EFHD1 EFNA3 EGF EGFR EGLN3 EHBP1L1 EHD2 EHF ELF5 EMB EMX1 ENO2 ENPP3 ENPP6 ENTPD1 ENTPD3 ENTPD5 EOMES EPHX2 EPN3 ERBB4 ERICH4 ERMN ERO1A ERP27 ERVFRD-1 ERVMER34-1 ESM1 ESRP1 ESRRB ESRRG ETNK2 ETNPPL ETS1 ETV7 EVA1C EVI2A EVI2B F11 F3 FABP1 FABP5 FABP6 FABP7 FAM151A FAM169A FAM222A FAM3B FANCA FAP FAR2 FAS FAXC FBLN2 FBLN5 FBP1 FBXL16 FCAMR FCER1G FCGR2B FCGR2C FCMR FERMT3 FGF1 FGF9 FGFBP2 FHL1 FKBP10 FLI1 FLT1 FMNL3 FMO1 FMO4 FN3K FOLR1 FOLR3 FOXC1 FOXI1 FOXJ3 FOXM1 FPR3 FRAS1 FREM1 FREM2 FRMD7 FUT3 FUT6 FXYD4 FXYD5 FYB1 FYB2 G6PC1 GABRA2 GABRB2 GABRD GABRP GAL3ST1 GALNT17 GALNT3 GAPT GAS2 GAS2L3 GASK1B GATA3 GBP1 GBP2 GBP5 GC GCAT GCGR GCM1 GDA GDPD3 GDPD5 GGACT GGH GGT6 GGTA1 GIMAP2 GIMAP4 GJA1 GJA3 GJB4 GJC1 GLDC GLIPR1 GLTPD2 GLYAT GMFG GMPR GNG2 GNLY GP2 GPC3 GPC5 GPD1 GPD1L GPHB5 GPR171 GPR18 GPR183 GPR34 GPR4 GPR65 GPT2 GRAMD1B GRB14 GRHL2 GRIA4 GRIP2 GSTA3 GSTM3 GSTO2 GZMA GZMB GZMH GZMK HAO1 HAO2 HAPLN1 HAVCR1 HCK HCLS1 HCST HECW1 HEPACAM2 HES4 HHLA2 HIGD1B HILPDA HJURP HJV HK2 HLA-C HLA-DMA HLA-DMB HLA-DOB HLA-DPA1 HLA-DPB1 HLA-DQA1 HLA-DQB1 HLA-DRA HLA-DRB4 HLA-G HLX HMX2 HOGA1 HOMER2 HPCAL4 HPD HPGD HPR HRG HS6ST2 HS6ST3 HSD11B2 HSD3B2 HSPA2 HSPB2 HSPB8 HSPG2 HTR3B HYAL1 HYKK ICOS IDNK IDO1 IDO2 IFI16 IFI27 IFI44L IFITM10 IGF2BP3 IGFBP2 IGFBP3 IGSF11 IGSF5 IGSF6 IHH IKBIP IL10RA IL20RB IL21R IL27 IL27RA IL2RB IL32 IL3RA IL4I1 IL5 IL7R INHBB INPP5D INPP5J INSC INSYN1 IP6K3 IRF8 IRX1 IRX2 IRX3 ISG15 ISG20 ITGA4 ITGA5 ITGAL ITGB2 ITK ITLN1 IYD JAML KANK4 KBTBD12 KCNE4 KCNJ1 KCNJ10 KCNJ13 KCNJ2 KCNK10 KCNK3 KCNMA1 KCNN2 KCNN3 KDF1 KHDRBS2 KIAA1217 KIF20A KIF23 KISS1R KL KLHL22 KLHL3 KLK1 KLK6 KLK7 KLRB1 KLRC3 KLRG2 KNG1 KRABD3 KRT6A KSR1 LAD1 LAG3 LAIR1 LAMA4 LAMP3 LAPTM5 LAT2 LCK LCP1 LCP2 LDHD LDLRAD3 LGALS1 LGALS9 LGI4 LGSN LHFPL2 LHPP LHX1 LILRA2 LILRA6 LILRB1 LILRB2 LILRB5 LIMD2 LIN52 LINGO2 LIPA LOC100507221 LONRF2 LOX LOXL2 LPAR5 LPCAT1 LRFN5 LRP1B LRRC19 LRRC2 LRRC25 LRRC75A LRRN1 LSP1 LY86 LY96 LYPD6 LYPD6B LYZ LZTS3 MAB21L4 MACF1 MACROD1 MAGEE2 MAGI1 MAL MALRD1 MAN1C1 MAP3K13 MAP3K7CL MCAM MCHR1 MCOLN3 MCUB MECOM MEF2C MELK MILR1 MIOX MME MMP14 MMP26 MND1 MNDA MOGAT2 MPC1 MPEG1 MPPED2 MPZL2 MRAP2 MRGPRF MRLN MRO MROH7 MROH8 MS4A4A MS4A6A MS4A7 MSC MSR1 MT1F MT1G MT1H MT1HL1 MT1M MTHFD2 MTTP MTURN MUC13 MUC15 MUC3B MYBL1 MYC MYEOV MYH8 MYL3 MYLK3 MYO1F MYO3A MYO7B MYOF NAP1L2 NAPSA NAT2 NCF1 NCF2 NCKAP1L NCOR2 NDC80 NDNF NDST3 NECAB2 NEFL NEK2 NELL1 NETO2 NHERF4 NIBAN1 NINJ2 NINL NKG7 NLRC3 NLRC4 NNMT NOD2 NOL3 NOL4 NOX4 NPHS1 NPHS2 NPNT NPTX2 NR0B2 NR2E1 NR5A2 NRG3 NRK NRP2 NRTN NUDT1 NUF2 NUSAP1 NXPH2 ODAM OGDHL OIP5 OLFM4 OLFML2B OR8G1 OSBPL6 OTOGL OVOL2 OXGR1 OXT P2RX7 P2RY12 P2RY13 P2RY8 PABPC4L PACRG PAG1 PAK6 PALM PALM3 PAPPA PAQR4 PARM1 PATL2 PBK PBLD PC PCDH17 PCDH9 PCK1 PCK2 PCLAF PCP4 PCSK1N PDCD1LG2 PDE10A PDE1A PDGFD PDK1 PDLIM1 PDLIM3 PECAM1 PEG3 PEPD PFKFB2 PFKFB4 PGAM2 PGBD5 PGF PGGHG PHF21B PHGDH PHYHD1 PHYHIP PIK3C2G PIK3CG PIPOX PKD1L2 PKHD1L1 PKIB PLA2G7 PLA2R1 PLAC8 PLAC9 PLAG1 PLAUR PLCD4 PLCL1 PLCXD3 PLEK PLEKHO1 PLG PLK2 PLPP4 PLPPR5 PLVAP PLXDC1 PM20D1 PMCH PNCK PNMA2 PNP PNPLA1 PNPLA3 POFUT4 POLR1E POU5F1B PPDPFL PPFIA4 PPM1E PPM1H PPP1R16B PPP1R1A PPP1R1B PPP1R36 PPP1R3B PPP1R3C PRAP1 PRC1 PRDM1 PRELID2 PRF1 PRIMA1 PRLR PROC PRODH2 PROX1 PROZ PRR15 PRR15L PRR35 PRRG2 PSAT1 PSG4 PSMB10 PSMB8 PSMB9 PTGDS PTGS1 PTH1R PTPN22 PTPRC PTPRCAP PTPRO PVALB PVRIG PYCARD PYGL PYHIN1 QPRT QRFPR QTGAL RAB11FIP3 RAB25 RAB40C RAB42 RAB4B RAC2 RAD51AP1 RALGAPA2 RALYL RANBP3L RAPGEF3 RAPGEF5 RARRES2 RASA3 RASSF10 RASSF2 RASSF3 RASSF5 RBP4 RBP7 RCL1 RCSD1 RDH12 REEP2 REEP6 RENBP RERGL RGS1 RGS18 RGS4 RGS5 RGS9BP RHBDL1 RHBG RHCG RHOH RIMBP2 RIMKLA RIN3 RNASE6 RNASET2 RNF150 RNF152 RNF212B RNF39 ROBO2 RPL3L RPRM RPS6KA6 RRAD RRM2 RSKR RTP1 RTP4 RUNX2 S100A2 S100A9 SALL3 SAMHD1 SAP30 SARM1 SAT2 SCARB1 SCD SCGB3A1 SCGN SCN2A SCN3A SCN4B SCN7A SCNN1B SDS SELENBP1 SELPLG SEMA5B SEMA6C SEMA6D SERPINA5 SERPINA6 SERPINC1 SERPINE1 SFRP1 SFXN2 SFXN5 SH3GL2 SHBG SHISA2 SHISA3 SHISA9 SIGLEC10 SIGLEC8 SIM1 SIRPB2 SIRPG SLA SLAMF7 SLAMF8 SLC12A1 SLC12A3 SLC13A1 SLC13A2 SLC13A3 SLC15A2 SLC15A3 SLC16A1 SLC16A10 SLC16A9 SLC17A4 SLC1A3 SLC22A1 SLC22A11 SLC22A12 SLC22A13 SLC22A6 SLC22A7 SLC22A8 SLC23A1 SLC25A10 SLC25A25 SLC25A34 SLC25A35 SLC26A1 SLC26A4 SLC26A7 SLC26A9 SLC2A12 SLC2A3 SLC2A4RG SLC2A9 SLC30A2 SLC33A2 SLC34A1 SLC34A3 SLC38A3 SLC39A5 SLC43A3 SLC47A2 SLC4A1 SLC4A3 SLC4A9 SLC51B SLC52A3 SLC5A11 SLC5A12 SLC5A2 SLC60A1 SLC6A18 SLC6A19 SLC6A3 SLC7A13 SLC7A7 SLC7A8 SLC7A9 SLC9A2 SLFN11 SLFN13 SLIT2 SMC1B SMCO3 SMIM22 SMIM24 SMIM43 SMIM5 SMOC1 SNX20 SOBP SORD SOST SOSTDC1 SOWAHA SOX11 SPAG4 SPAG5 SPI1 SPINK1 SPMIP5 SPMIP6 SPON1 SPTBN2 SRGN SSPN SSUH2 ST3GAL1 ST8SIA4 STAC2 STAMBPL1 STAP1 STC2 STK33 STOX1 STRA6 STRIP2 SUCLG1 SUCNR1 SUGCT SULT1C2 SUSD2 SUSD4 SVOPL SYNE4 SYNGR3 TAC1 TACC3 TAGAP TAGLN3 TAP1 TBC1D10C TBC1D13 TBC1D24 TCEAL2 TCF21 TCF24 TENM2 TEX11 TEX15 TFAP2B TFCP2L1 TGFA TGFB1 TGFBI THEMIS THEMIS2 TIGIT TIMP1 TIPE2 TJP3 TKFC TLCD3A TLR2 TLR3 TLR7 TLR8 TM6SF1 TMC1 TMC4 TMCC1 TMEM106A TMEM132C TMEM132E TMEM154 TMEM178A TMEM207 TMEM213 TMEM44 TMEM45A TMEM52B TMEM61 TMEM71 TMEM72 TMEM91 TMPRSS4 TNFAIP3 TNFAIP6 TNFSF13B TNFSF14 TNFSF9 TNIP3 TNMD TNNC1 TNNI1 TOX2 TPSAB1 TPX2 TRAF3IP3 TRAT1 TREH TREM2 TRIB3 TRIM22 TRIM63 TRNAU1AP TRPA1 TRPM6 TRPV2 TSPAN8 TST TTC36 TTLL6 TUBAL3 TUBB2B TUBB6 TYMP TYMS TYRO3 TYROBP TYRP1 UCHL1 UGT2B4 UHRF1 UMOD UNC13C UNC5D UNC93A UPK1B UPP2 USP44 VAV1 VCAN VEGFA VMO1 VMP1 VNN2 VSIG4 VTCN1 WDR72 WIF1 WNK4 WT1 XCL1 XK XPNPEP2 YME1L1 ZAP70 ZBTB20 ZC3HAV1L ZG16B ZGPAT ZMAT4 ZNF395 ZNF488 ZNF503 ZNF750 ZYG11A

Column: DataSheet1.XLSX-table_S3_DEGs_in_M1-Unnamed_7
Caption: Click here for additional data file
Genes (819): A1CF ABCA12 ABCB1 ACADSB ACAT1 ACE2 ACMSD ACOT12 ACOX2 ACP3 ACSBG2 ACSF2 ACSM2A ACSM2B ACSM3 ADA ADAM12 ADAMDEC1 ADGRF4 ADH1C ADH6 ADM ADORA2B ADRB1 AFM AGT AGXT2 AIF1L AIM2 AKR7A3 ALB ALDH1L2 ALDH4A1 ALDH6A1 ALDH8A1 ALKAL2 ALOX5AP AMBP AMDHD1 ANGPTL4 ANK3 ANKRD2 ANKS4B ANLN ANO5 ANXA9 AOC1 AOX1 AP1M2 APOBEC3C APOC1 APOC3 APOL1 APOM AQP1 AQP11 AQP2 ARHGAP11A ARHGAP22 ARHGAP45 ARL4C ARMH4 ARNT2 ARSF ASPA ASPDH ASPG ASPM ASS1 ATP6V0A4 ATP6V0D2 ATP6V1C2 ATP6V1G3 AURKB AXL AZGP1 BASP1 BBOX1 BCAT1 BCL2A1 BDH2 BEX1 BEX2 BHMT BIK BIN2 BIRC5 BKGD BMPR1B BSND BSPRY BUB1 BUB1B C12orf56 C14orf132 C16orf89 C1QA C1QB C1QC C1S C1orf210 C3 C5orf46 CA10 CA4 CA9 CALB1 CAPN3 CATSPER1 CAV1 CAV2 CBLC CCDC160 CCL18 CCL4 CCL5 CCN5 CCNA2 CCNB1 CCNB2 CCNE2 CCR5 CCSAP CD163L1 CD300LF CD44 CD70 CDC20 CDC45 CDC6 CDCA2 CDCA3 CDCA5 CDCA7 CDCA7L CDCA8 CDH1 CDH12 CDH13 CDH16 CDH3 CDH9 CDHR2 CDHR5 CDK1 CDKN3 CEL CENPE CENPH CENPK CENPM CENPU CEP55 CGN CHGB CHODL CHP2 CHST15 CHSY3 CKAP2L CLCN5 CLCNKB CLDN10 CLDN16 CLDN3 CLDN8 CLEC2B CLEC2D CLEC4A CLRN3 CLTRN CNDP1 CNTN3 COBL COL11A1 COL13A1 COL1A1 COL1A2 COL3A1 COL5A1 COL5A2 COL6A3 COLEC11 CORO1A COXFA4L2 CP CPN2 CPNE4 CPNE6 CR2 CRHBP CRTAM CRYAA CRYL1 CRYM CSDC2 CSPG4 CSTA CTHRC1 CTXN3 CUBN CWH43 CXCL10 CXCL11 CXCL13 CXCL5 CXCL9 CXCR4 CYP27B1 CYP46A1 CYP4A11 CYP4F12 CYP4F2 CYP4F3 CYP8B1 CYRIA CYS1 DACH1 DAO DCXR DDB2 DDC DDIAS DDIT4 DDN DDX25 DEFB1 DEFB132 DHDH DIO1 DKK1 DLGAP5 DMGDH DMRT2 DNASE1 DNER DNMT3L DPEP1 DPYS DSP DTL DUSP4 DUSP9 E2F7 E2F8 EBI3 ECHDC3 ECRG4 EFHD1 EGF EGFR EGLN3 EHBP1L1 EHD2 EIF4EBP1 EMP3 EMX1 EMX2 ENO2 ENPP5 ENPP6 ENPP7 ENTPD5 EPCAM EPHA3 EPHX2 ERICH4 ERP27 ESPN ESRP1 ESRRG ETNK2 ETNPPL EVI2A EZH2 FABP1 FABP5 FAM151A FAM3B FAP FBP1 FCAMR FGF1 FGF9 FHL2 FKBP10 FLNA FLRT3 FMN2 FMO1 FMO4 FMO5 FOLR1 FOSL1 FOXI1 FOXM1 FPR3 FREM2 FRK FRMD6 FRMD7 FUT3 FXYD4 FXYD5 G6PC1 GABRP GASK1A GATA3 GBA3 GC GCM1 GDA GDPD3 GDPD5 GGACT GGT6 GINS2 GIPC2 GJB1 GJC1 GK GK3 GLDC GLTPD2 GLYAT GP2 GPC5 GPR155 GPR62 GPR65 GPX2 GPX8 GRAMD1C GRHL2 GSTM3 GXYLT2 GZMK H4C11 HAO2 HEPACAM2 HES4 HGF HIGD1B HILPDA HJURP HJV HK2 HMGA2 HMMR HMX2 HOGA1 HOXA13 HPD HPGD HRG HS6ST2 HSD11B2 HSPA6 HYAL1 HYCC1 HYKK IBSP IDO1 IFI16 IGF2BP3 IGFBP1 IGFBP3 IGSF11 IL12RB1 IL13RA2 IL17RB IL20RB IL2RB IL4I1 IL6 INHBA INHBB INPP5J IRX1 ISG20 ITGA5 IYD KCND1 KCNE1 KCNJ1 KCNJ10 KCNJ15 KCNJ16 KCNK10 KCNK5 KDF1 KHK KIF11 KIF14 KIF18A KIF20A KIF2C KIF4A KISS1R KL KLHL3 KLHL32 KLK1 KLK6 KLK7 KLRG2 KNG1 LAIR1 LAMP3 LAPTM5 LAT2 LCN2 LDHD LEAP2 LGALS1 LGALS2 LGSN LHFPL2 LHX1 LILRA6 LIME1 LOX LOXL2 LPCAT1 LRP1B LRP2 LRRC19 LRRC25 LRRC43 LY96 LYG1 LYPD6B LZTS3 MAD2L1 MAL MAN1C1 MARVELD3 MCM10 MCM2 MCUB MELK MGAM MIOX MKI67 MME MMP1 MMP12 MMP9 MOCOS MPC1 MPPED2 MRLN MSC MSRA MT1F MT1H MT1HL1 MT1M MTHFD2 MTTP MUC15 MYBL1 MYC MYH8 MYL3 MYO1G MYO3B MYOF NAP1L2 NAPSA NCAPG NCAPG2 NCAPH NDC80 NDNF NECAB1 NEFL NEK2 NETO2 NHERF4 NIBAN1 NIM1K NKAIN4 NKG7 NMU NNMT NOD2 NOG NOX4 NPHS1 NPHS2 NPR3 NPTX2 NR0B2 NR1I3 NR3C2 NRK NRP2 NRROS NTN4 NUDT1 NUF2 NUSAP1 ODF2 OGDHL OIP5 OLFM4 OLFML2B OSBPL6 OTOGL OXGR1 P2RX7 P4HA3 PAG1 PAIP2B PALM3 PAQR5 PBK PBLD PC PCDH9 PCK1 PCK2 PCP4 PCSK1N PDGFRL PDK1 PDZK1 PDZK1IP1 PEPD PF4V1 PFKP PGF PHLDA2 PHYHD1 PHYHIPL PI3 PIGR PIK3C2G PIMREG PIPOX PKLR PLA2G12B PLAC1 PLAUR PLCD4 PLCXD3 PLEKHO1 PLG PLK1 PLK2 PLLP PLOD2 PLP2 PLPP4 PMCH PNCK PNPLA3 PPFIA4 PPM1E PPP1R1A PPP1R1B PRAP1 PRC1 PRLR PROC PRODH2 PROM1 PROZ PRR11 PRR15 PRR15L PRSS8 PSMB9 PTGS1 PTH1R PTHLH PTPRC PTTG1 PVALB PYCARD PYGL QSOX1 RAB11FIP3 RAB17 RAB25 RAB42 RAC2 RAD51AP1 RALGAPA2 RALYL RASD1 RASSF10 RBM11 RBP5 RDH12 REEP6 REG1A REN RENBP RERGL RGN RGS1 RGS17 RGS18 RHBDF2 RHBG RHCG RHOH RNASE6 RNASET2 RNF152 RNF17 RNF183 RNF186 RNF212B RPL22L1 RPRM RRM2 S100A2 SAMD5 SAMSN1 SAP30 SCG2 SCG5 SCN2A SCNN1B SERPINA5 SERPINA6 SERPINE1 SFRP2 SFTA2 SFXN2 SH3BGRL2 SH3GL2 SHC1 SHCBP1 SHISA3 SHOX2 SIGLEC10 SKA1 SLAMF7 SLC10A2 SLC12A3 SLC13A1 SLC13A2 SLC13A3 SLC16A9 SLC17A1 SLC17A3 SLC22A11 SLC22A12 SLC22A13 SLC22A2 SLC22A6 SLC22A7 SLC22A8 SLC23A1 SLC23A3 SLC26A4 SLC26A9 SLC27A2 SLC2A2 SLC2A3 SLC2A6 SLC30A2 SLC34A1 SLC34A3 SLC39A5 SLC43A2 SLC44A4 SLC47A1 SLC47A2 SLC4A4 SLC4A9 SLC51A SLC51B SLC5A10 SLC5A11 SLC5A12 SLC5A2 SLC5A7 SLC6A12 SLC6A13 SLC6A19 SLC7A13 SLC7A7 SLC7A8 SLC7A9 SLFN11 SLIT2 SMCO3 SMIM24 SMIM5 SMLR1 SMTNL2 SOST SOSTDC1 SOWAHA SOX11 SPAG4 SPATC1L SPC25 SPINK1 SPTBN2 SRPX2 ST6GALNAC2 STAMBPL1 STAP1 STEAP1B STEAP3 STK33 SUCNR1 SUGCT SULT1C2 SUSD2 SYNE4 TAC1 TACC3 TCEAL2 TCF19 TCF21 TCIRG1 TFCP2L1 TFPI2 TFR2 TGFB1 TGFBI TIMP1 TINAG TK1 TLN2 TLR2 TLR8 TM6SF1 TM7SF2 TMC4 TMED6 TMEM125 TMEM132E TMEM139 TMEM174 TMEM178A TMEM207 TMEM213 TMEM252 TMEM44 TMEM45A TMEM45B TMEM52B TMEM61 TMEM72 TMEM79 TMPRSS4 TNFAIP6 TNFRSF4 TNFRSF9 TNFSF13B TNFSF4 TNMD TNNC1 TNNI1 TNNT1 TPX2 TREH TREM1 TREM2 TRHDE TRIB3 TRIM50 TRIM63 TRIM71 TRIM9 TRIP13 TRNAU1AP TRPA1 TRPM3 TRPM6 TSPAN1 TSPAN7 TSPAN8 TTC36 TTK TUBAL3 TUBB6 TYMS TYROBP TYRP1 UBE2C UBE2T UGT2B28 UGT3A1 UHRF1 UMOD UNC5CL UNC5D UPK1B UPP2 VAV1 VCAN VMO1 VSIG4 VTCN1 WDR72 WIF1 WNK3 WNK4 WT1 XCL1 XPNPEP2 XXYLT1 ZIC2 ZMYM2 ZMYND12 ZNF385B ZNF703 ZNF750 ZNF804B ZYG11A

Column: DataSheet1.XLSX-table_S4_DEMGs-Table_S4_DEMGs
Caption: Click here for additional data file
Genes (72): ACADSB ACOT12 ACOX2 ACSBG2 ACSM2A ADH1C ADH6 AGXT2 ALDH4A1 ALDH6A1 ALDH8A1 AOX1 ASPDH ASS1 ATP6V0A4 ATP6V0D2 ATP6V1C2 ATP6V1G3 BHMT CA4 CEL CNDP1 CYP27B1 CYP4F2 CYP4F3 CYP8B1 DAO DCXR DDC DHDH DPYS ENPP6 ENTPD5 EPHX2 ETNK2 ETNPPL FBP1 FMO1 FMO4 FUT3 GDA GDPD3 GGT6 GLDC GLYAT GSTM3 HAO2 HOGA1 HPD HS6ST2 HSD11B2 HYAL1 HYKK INPP5J KL LDHD MAN1C1 MIOX OGDHL PC PCK1 PCK2 PIK3C2G PIPOX PLCD4 PNPLA3 PRODH2 RDH12 RENBP TREH TYRP1 UPP2

Column: DataSheet1.XLSX-table_S4_DEMGs-Unnamed_1
Caption: Click here for additional data file
Genes (17): ADA BCAT1 CA9 CHST15 COXFA4L2 CP ENO2 HK2 IDO1 IL4I1 LPCAT1 MTHFD2 NNMT PTGS1 PYGL RRM2 TYMS

Column: DataSheet1.XLSX-table_S7_unvariate_Cox-Table_S7_The_univariate_Cox_regression_analysis_in_DEMGs
Caption: Click here for additional data file
Genes (34): ACOX2 ACSBG2 ADH1C ADH6 AGXT2 ALDH4A1 ALDH6A1 AOX1 ATP6V0A4 ATP6V0D2 ATP6V1C2 ATP6V1G3 DAO ENPP6 EPHX2 ETNK2 ETNPPL GDPD3 GLDC HAO2 HOGA1 HYKK IDO1 IL4I1 LDHD MTHFD2 PC PCK1 PCK2 PIPOX PRODH2 RDH12 RRM2 TYMS

Column: DataSheet1.XLSX-table_S8_LASSO_Cox-Table_S7_The_Lasso_regression_analysis_in_DEMGs; DataSheet1.XLSX-table_S9_multivariate_Cox-Table_S9_The_multivariate_Cox_regression_analysis_in_MRSS
Caption: Click here for additional data file
Genes (7): AGXT2 ALDH6A1 ETNK2 GLDC HOGA1 MTHFD2 RRM2

Column: DataSheet1.XLSX-table_S10_Sequence_of_primers-Table_S10_Sequence_of_primers_of_7_genes_and_GAPDH
Caption: Click here for additional data file
Genes (8): AGXT2 ALDH6A1 ETNK2 GAPDH GLDC HOGA1 MTHFD2 RRM2

Column: fgene-13-902064.nxml--Group
Caption: regression to plot the KM survival curves; Screening resulted in 16 prognostically relevant DEMGs (**Table 1**)  Significance testing for survival analysisIL4I1MTHFD2RRM2ACOX2AGXT2ALDH6A1ALDH4A1ADH6AOX1GLDCHOGA1RDH12ATP6V0A4DAOEPHX2ETNK2HAO2LDHDPCPCK1PCK2PRODH2
Genes (22): ACOX2 ADH6 AGXT2 ALDH4A1 ALDH6A1 AOX1 ATP6V0A4 DAO EPHX2 ETNK2 GLDC HAO2 HOGA1 IL4I1 LDHD MTHFD2 PC PCK1 PCK2 PRODH2 RDH12 RRM2
